Gene lists read by software from the paper's tables and supplementary files (Rummagene). Names were converted to human gene symbols, whatever the organism studied; row order is not kept.

Genes (8): CENPF, KDM1A, KLF4, POU5F1, SOX2, SPP1, SQSTM1, TOP2A
Column: media-2.xlsx-1_smFISHProbes-Supplementary_Table_1_Sequences_of_smFISH_probes_used_here
Caption: them with a primary amine group on the 3′ end from Biosearch Technologies ( see**Supplementary Table 1**)

Genes (8): CDKN1A, DOT1L, FTH1, KDM1A, MDM2, MYBL2, NFE2L2, SPP1
Column: media-2.xlsx-2_CRISPRGuides-Supplementary_Table_2_Sequences_of_CRISPR_knockdown_guides_used_here
Caption: them with a primary amine group on the 3′ end from Biosearch Technologies ( see**Supplementary Table 1**)

Paper: PMC9934612
